Paper: PMC5666187
Source: Rummagene, which extracts columns of genes from supplementary tables. Genes are given as human symbols even where the study used another organism, and not in the table's order.

Column: ajas-30-11-1529.nxml--Unnamed_5
Caption: which are also known to be associated with sheep meat production. As shown in **Table 5**  Known meat production related genes included in the list of genes with differentially methylated regions (DMRs) in their flanking region and gene bodiesGeneRYR1PPARG2TGFB3ADAMTS2NTN1SH3PXD2BACSL1
Genes (7): ACSL1 ADAMTS2 NTN1 PPARG RYR1 SH3PXD2B TGFB3
